Paper: PMC5365311
Gene lists read by software from the paper's tables and supplementary files (Rummagene). Names were converted to human gene symbols, whatever the organism studied; row order is not kept.

Column: main.nxml--Cytokine
Caption: that we observed distinct differences between the cytokine profile of flow-CM compared to static-CM (**Table 2**)  Differential cytokine and chemokine expression in flow activated osteocyte conditioned media compared to static conditioned mediaCXCL13/BCA-1Complement Component 5a–CCL1/TCA-3CCL11CD54IL-1F1IL-1F2IL-1F3CXCL10/CRG-2CXCL11CXCL1CCL2/MCP-1CCL12CXCL9CCL3CCL4CXCL2CCL5CXCL12CCL17
Genes (21): TIMP1 IL10 IL4 CXCL13 TREM1 CXCL10 CALCA IL27 CCL1 IL7 IL6 IL1RN CCL5 IL17A IL2 CXCL11 IL5 CXCL9 IL3 IL13 CCL17

Column: main.nxml--Alternate_name
Genes (11): CCL17 CXCL2 CXCL1 CXCL12 CCL4 CCL11 ICAM1 CCL5 CXCL9 CXCL11 CCL3
